Paper: PMC5716695
Source: Rummagene, which extracts columns of genes from supplementary tables. Genes are given as human symbols even where the study used another organism, and not in the table's order.

Column: oncotarget-08-97835.nxml--GeneSymbol
Caption: levels of various cancer-related genes using SYBR Premix Ex Taq II on the LightCycler **4**  Primers used for RT-qPCR in this studySVUGP2Ki-67PCNAMMP1MMP2MMP7MMP9GAPDHKIAA0101TTKHULCHOTAIRMEG3
Genes (13): CENPM CHEK1 CLEC4G FANCD2 H3C15 HOGA1 KIF23 LCTL MOGAT2 MT1G PCLAF TTK UGP2

Column: oncotarget-08-97835.nxml--Name
Caption: levels of various cancer-related genes using SYBR Premix Ex Taq II on the LightCycler **4**  Primers used for RT-qPCR in this studySVUGP2Ki-67PCNAMMP1MMP2MMP7MMP9GAPDHKIAA0101TTKHULCHOTAIRMEG3
Genes (9): GAPDH MMP1 MMP2 MMP7 MMP9 PCLAF PCNA TTK UGP2
